Paper: PMC5627968
Source: Rummagene, which extracts columns of genes from supplementary tables. Genes are given as human symbols even where the study used another organism, and not in the table's order.

Column: v1.xml-TABLE_2-Gene
Genes (14): ACSS2, ADH1B, DYNLRB1, EXOC5, LMO1, PKD2L2, SH3GL3, SLC26A3, SLC7A7, TNXB, TRIM69, YEATS2, ZNF222, ZNF224
